Paper: PMC9426667 (part 3 of 3)
Source: Rummagene, which extracts columns of genes from supplementary tables. Genes are given as human symbols even where the study used another organism, and not in the table's order.

Column: jjac033_suppl_supplementary_table_s9.xlsx-IBD_vs_NonIBD_-_D-gene
Caption: Click here for additional data file
Genes (752): ADNP2, AEBP2, AHRR, ARID1B, ARID3A, ARID4A, ARID5A, ARID5B, ASCL2, ATF3, ATF4, ATF6, ATF6B, ATOH8, BACH1, BACH2, BATF, BATF2, BATF3, BBX, BCL11A, BCL11B, BCL3, BCL6, BCL6B, BHLHA15, BNC2, CASZ1, CDC5L, CEBPA, CEBPB, CEBPD, CLOCK, CREB3L1, CREB3L2, CREB3L4, CREB5, CREBL2, CREBZF, CREM, CSRNP1, CSRNP2, CTCF, CUX1, CXXC1, DBP, DDIT3, DEAF1, DMAP1, DMTF1, DNAJC2, DNMT1, DNMT3A, DNMT3B, E2F1, E2F2, E2F3, E2F5, E2F6, E2F7, E2F8, E4F1, EBF1, EBF3, EBF4, EGR2, ELF2, ELF3, ELK1, ELK4, EMX1, EOMES, EPAS1, ERG, ESR1, ESR2, ETS1, ETS2, ETV3, ETV4, ETV6, FOS, FOSB, FOSL2, FOXC1, FOXD2, FOXJ1, FOXJ2, FOXJ3, FOXK1, FOXK2, FOXM1, FOXN2, FOXN3, FOXO1, FOXO3, FOXO6, FOXP1, FOXP3, FOXP4, FOXQ1, GATA2, GATA3, GATA6, GATAD1, GATAD2A, GATAD2B, GLI3, GLI4, GLIS2, GMEB1, HBP1, HDX, HES4, HEY2, HHEX, HIC1, HIC2, HIF1A, HINFP, HIVEP2, HIVEP3, HLF, HLX, HMBOX1, HMG20A, HMG20B, HMGA1, HMGXB3, HOPX, HOXA11, HOXA2, HOXA9, HOXB2, HOXB3, HOXB4, HOXC4, HSF1, HSF2, HSF4, HSF5, ID2, ID3, IKZF1, IKZF2, IKZF3, IKZF4, IKZF5, IRF2, IRF3, IRF4, IRF6, IRF8, JARID2, JDP2, JUN, JUNB, JUND, KAT5, KAT6A, KAT6B, KAT7, KAT8, KDM5A, KDM5C, KLF11, KLF12, KLF5, KLF6, KLF7, KLF8, KLF9, KMT2A, L3MBTL1, LEF1, LHX1, LHX4, LRRFIP2, LYAR, MAF, MAFF, MAFG, MAFK, MAZ, MBD1, MEF2A, MEF2C, MEF2D, MEIS1, MEOX1, MESP1, MGA, MIDEAS, MIER1, MIER2, MITF, MLX, MLXIP, MLXIPL, MNT, MNX1, MSC, MSX2, MTA1, MTA2, MTA3, MTF1, MXD1, MXD3, MXD4, MYB, MYBL1, MYBL2, MYC, MYCN, MYRF, MZF1, NCOR1, NCOR2, NEUROD2, NFATC1, NFATC2, NFATC3, NFATC4, NFE2, NFE2L1, NFE2L3, NFIA, NFIL3, NFKB2, NFKBIA, NFKBID, NFKBIE, NFKBIZ, NFX1, NKX3-1, NKX6-2, NONO, NR1D1, NR1D2, NR1I2, NR1I3, NR2C1, NR2E1, NR3C2, NR4A1, NR4A2, NR4A3, NR6A1, OLIG2, PATZ1, PAX5, PAX6, PBRM1, PBX4, PHF5A, PHTF1, PHTF2, PKNOX1, PLAGL2, POGZ, POU2F1, POU2F2, POU3F1, POU6F1, PPARA, PPARD, PPARG, PPP1R13L, PRDM1, PRDM15, PRDM2, PRDM4, PRDM5, PROX2, PURA, RARA, RARG, RBPJ, RC3H2, RELA, RFX2, RFX3, RFX4, RFX5, RFX7, RFX8, RFXAP, RLF, RORA, RORC, RREB1, RUNX1, RUNX2, RUNX3, RXRA, SALL2, SATB1, SCRT1, SCX, SFPQ, SHOX2, SMAD1, SMAD3, SMAD5, SMAD7, SMARCC1, SMARCC2, SNAPC4, SOX12, SOX13, SOX18, SOX5, SOX6, SOX8, SP1, SP100, SP140, SP140L, SP2, SP3, SP4, SPDEF, SPI1, SPIB, SREBF1, SREBF2, SSRP1, ST18, STAT3, STAT4, STAT5B, TADA2A, TADA2B, TAF1, TBP, TBX21, TCF12, TCF25, TCF4, TCF7, TEAD2, TEAD3, TEF, TET1, TFAP2E, TFAP4, TFCP2, TFCP2L1, TFDP1, TFE3, TFEB, TFEC, TGIF1, TGIF2, THAP1, THAP11, THAP2, THAP4, THAP5, THAP7, THRA, THRB, TONSL, TOX, TOX2, TP53, TP63, TP73, TRERF1, TRPS1, TSC22D1, TSC22D3, TSHZ1, TSHZ2, TSHZ3, TWIST1, TWIST2, UBP1, UBTF, VENTX, WIZ, YBX2, YY1, ZBED2, ZBED3, ZBED4, ZBED5, ZBTB1, ZBTB12, ZBTB14, ZBTB17, ZBTB18, ZBTB2, ZBTB20, ZBTB21, ZBTB24, ZBTB25, ZBTB32, ZBTB33, ZBTB34, ZBTB35, ZBTB37, ZBTB38, ZBTB39, ZBTB4, ZBTB40, ZBTB41, ZBTB42, ZBTB43, ZBTB46, ZBTB47, ZBTB49, ZBTB5, ZBTB7B, ZBTB7C, ZC3H8, ZEB1, ZEB2, ZFHX4, ZFP1, ZFP14, ZFP28, ZFP3, ZFP41, ZFP57, ZFP62, ZFP64, ZFP69, ZFP82, ZFP90, ZFP91, ZFPM1, ZHX2, ZHX3, ZIK1, ZKSCAN2, ZKSCAN3, ZKSCAN7, ZKSCAN8, ZNF10, ZNF100, ZNF101, ZNF121, ZNF132, ZNF134, ZNF135, ZNF136, ZNF141, ZNF142, ZNF143, ZNF146, ZNF148, ZNF154, ZNF16, ZNF169, ZNF17, ZNF174, ZNF184, ZNF19, ZNF195, ZNF2, ZNF200, ZNF202, ZNF211, ZNF212, ZNF213, ZNF215, ZNF217, ZNF222, ZNF225, ZNF227, ZNF230, ZNF232, ZNF233, ZNF234, ZNF235, ZNF236, ZNF239, ZNF248, ZNF250, ZNF251, ZNF253, ZNF254, ZNF256, ZNF26, ZNF260, ZNF263, ZNF264, ZNF266, ZNF267, ZNF274, ZNF275, ZNF276, ZNF280B, ZNF280C, ZNF280D, ZNF281, ZNF282, ZNF283, ZNF284, ZNF285, ZNF286A, ZNF287, ZNF292, ZNF3, ZNF30, ZNF300, ZNF304, ZNF311, ZNF317, ZNF319, ZNF320, ZNF324, ZNF324B, ZNF329, ZNF331, ZNF333, ZNF335, ZNF337, ZNF33A, ZNF33B, ZNF34, ZNF341, ZNF343, ZNF345, ZNF347, ZNF350, ZNF354A, ZNF354B, ZNF354C, ZNF362, ZNF366, ZNF37A, ZNF382, ZNF383, ZNF384, ZNF391, ZNF394, ZNF396, ZNF398, ZNF404, ZNF407, ZNF41, ZNF410, ZNF414, ZNF416, ZNF417, ZNF418, ZNF419, ZNF420, ZNF425, ZNF426, ZNF429, ZNF43, ZNF431, ZNF433, ZNF438, ZNF439, ZNF44, ZNF443, ZNF445, ZNF446, ZNF449, ZNF45, ZNF460, ZNF461, ZNF462, ZNF467, ZNF469, ZNF470, ZNF48, ZNF485, ZNF487, ZNF496, ZNF497, ZNF500, ZNF502, ZNF506, ZNF507, ZNF510, ZNF511, ZNF512, ZNF512B, ZNF514, ZNF516, ZNF517, ZNF518A, ZNF518B, ZNF519, ZNF521, ZNF524, ZNF525, ZNF526, ZNF527, ZNF528, ZNF529, ZNF530, ZNF532, ZNF536, ZNF540, ZNF541, ZNF544, ZNF546, ZNF547, ZNF548, ZNF549, ZNF550, ZNF551, ZNF552, ZNF554, ZNF555, ZNF559, ZNF562, ZNF565, ZNF566, ZNF567, ZNF568, ZNF569, ZNF57, ZNF570, ZNF571, ZNF572, ZNF574, ZNF575, ZNF576, ZNF577, ZNF578, ZNF579, ZNF582, ZNF583, ZNF584, ZNF585B, ZNF586, ZNF589, ZNF595, ZNF596, ZNF599, ZNF600, ZNF605, ZNF607, ZNF611, ZNF613, ZNF614, ZNF618, ZNF619, ZNF620, ZNF621, ZNF623, ZNF626, ZNF628, ZNF639, ZNF641, ZNF646, ZNF649, ZNF654, ZNF658, ZNF660, ZNF662, ZNF664, ZNF665, ZNF667, ZNF668, ZNF670, ZNF671, ZNF675, ZNF677, ZNF678, ZNF681, ZNF682, ZNF683, ZNF689, ZNF696, ZNF7, ZNF70, ZNF701, ZNF707, ZNF71, ZNF711, ZNF713, ZNF717, ZNF718, ZNF721, ZNF726, ZNF736, ZNF74, ZNF740, ZNF746, ZNF749, ZNF75A, ZNF75D, ZNF76, ZNF761, ZNF763, ZNF764, ZNF766, ZNF768, ZNF77, ZNF771, ZNF773, ZNF775, ZNF776, ZNF777, ZNF778, ZNF780A, ZNF784, ZNF785, ZNF786, ZNF787, ZNF789, ZNF79, ZNF790, ZNF791, ZNF792, ZNF793, ZNF799, ZNF8, ZNF800, ZNF805, ZNF808, ZNF813, ZNF814, ZNF823, ZNF827, ZNF83, ZNF837, ZNF84, ZNF841, ZNF853, ZNF860, ZNF875, ZNF880, ZNF883, ZNF891, ZNF90, ZNF91, ZNF92, ZNF93, ZSCAN12, ZSCAN16, ZSCAN2, ZSCAN20, ZSCAN21, ZSCAN22, ZSCAN25, ZSCAN26, ZSCAN29, ZSCAN31, ZSCAN5A, ZSCAN9, ZXDA, ZXDB

Column: jjac033_suppl_supplementary_table_s9.xlsx-IBD_vs_NonIBD_-_R-gene
Caption: Click here for additional data file
Genes (375): ADNP, ADNP2, AEBP2, ARID1B, ARID2, ARID5A, ARID5B, ATF2, ATOH8, ATRX, BATF, BBX, BCL3, BHLHA15, CEBPA, CLOCK, CNOT4, CREB3L3, CREBZF, CSRNP1, CSRNP2, CUX1, DMTF1, E2F2, ELK4, ERG, ESR1, ESR2, ESRRA, ETS1, ETV1, FOSL1, FOXA3, FOXJ3, FOXM1, FOXN3, FOXO1, FOXP1, GABPA, GATAD1, HIVEP2, HMBOX1, HMGXB4, HOPX, HOXA5, HOXB3, HOXB6, HOXB9, HSF2, ID1, ID2, IKZF1, IKZF2, IKZF5, INSM1, KAT6B, KDM5A, KLF12, KLF16, KLF3, L3MBTL1, MAFG, MBD1, MESP1, MGA, MIDEAS, MIER3, MLXIP, MXD3, MYBL1, MYBL2, MYNN, MYT1, NCOA3, NCOR1, NFE2, NFIC, NFKBIL1, NPAS1, NR1D2, NR1H2, NR2C1, NR2C2, NR2E1, NR2F6, NR3C1, PAX6, PBRM1, PBX3, PHTF2, POGZ, PPARG, PRDM1, PRDM2, PRDM4, PROX2, PURA, PURB, RBAK, RC3H2, RCOR3, REL, RELB, REST, RFX7, RFXAP, RORA, SATB1, SHOX2, SMAD2, SMAD4, SMAD5, SMAD6, SMAD7, SMARCA5, SMARCC1, SOX15, SP4, SPDEF, SRF, TAF1, TBX1, TCF12, TCF4, TEAD4, TET1, TFAM, THAP6, TOX, TSC22D2, UBP1, USF2, VENTX, YBX2, YY1, YY2, ZBED1, ZBED4, ZBED5, ZBTB1, ZBTB11, ZBTB14, ZBTB2, ZBTB20, ZBTB21, ZBTB25, ZBTB26, ZBTB33, ZBTB35, ZBTB38, ZBTB39, ZBTB41, ZBTB43, ZBTB45, ZBTB47, ZBTB49, ZBTB6, ZBTB7B, ZC3H6, ZC3H8, ZEB1, ZFP14, ZFP28, ZFP3, ZFP30, ZFP62, ZFP69, ZFP69B, ZFP91, ZKSCAN1, ZKSCAN3, ZKSCAN8, ZNF10, ZNF101, ZNF121, ZNF134, ZNF135, ZNF136, ZNF138, ZNF14, ZNF140, ZNF141, ZNF146, ZNF154, ZNF155, ZNF160, ZNF169, ZNF17, ZNF175, ZNF180, ZNF181, ZNF182, ZNF184, ZNF195, ZNF211, ZNF213, ZNF219, ZNF224, ZNF225, ZNF226, ZNF227, ZNF234, ZNF235, ZNF236, ZNF24, ZNF248, ZNF25, ZNF250, ZNF251, ZNF253, ZNF256, ZNF26, ZNF260, ZNF264, ZNF266, ZNF268, ZNF274, ZNF28, ZNF280C, ZNF280D, ZNF282, ZNF283, ZNF284, ZNF296, ZNF300, ZNF302, ZNF304, ZNF320, ZNF322, ZNF329, ZNF337, ZNF33B, ZNF345, ZNF354B, ZNF354C, ZNF382, ZNF383, ZNF398, ZNF404, ZNF407, ZNF408, ZNF41, ZNF410, ZNF417, ZNF418, ZNF419, ZNF420, ZNF426, ZNF43, ZNF430, ZNF431, ZNF432, ZNF433, ZNF439, ZNF44, ZNF440, ZNF441, ZNF449, ZNF45, ZNF460, ZNF461, ZNF462, ZNF468, ZNF470, ZNF484, ZNF491, ZNF502, ZNF506, ZNF507, ZNF510, ZNF514, ZNF518A, ZNF518B, ZNF519, ZNF524, ZNF525, ZNF527, ZNF528, ZNF529, ZNF530, ZNF546, ZNF548, ZNF549, ZNF550, ZNF551, ZNF558, ZNF559, ZNF561, ZNF563, ZNF566, ZNF567, ZNF568, ZNF570, ZNF571, ZNF572, ZNF577, ZNF578, ZNF580, ZNF583, ZNF585A, ZNF585B, ZNF594, ZNF596, ZNF597, ZNF600, ZNF605, ZNF607, ZNF611, ZNF614, ZNF615, ZNF616, ZNF619, ZNF620, ZNF621, ZNF623, ZNF624, ZNF644, ZNF655, ZNF665, ZNF672, ZNF675, ZNF678, ZNF680, ZNF681, ZNF682, ZNF699, ZNF70, ZNF700, ZNF708, ZNF717, ZNF718, ZNF721, ZNF726, ZNF736, ZNF75A, ZNF75D, ZNF761, ZNF765, ZNF766, ZNF768, ZNF770, ZNF772, ZNF773, ZNF780B, ZNF782, ZNF784, ZNF787, ZNF789, ZNF791, ZNF8, ZNF800, ZNF805, ZNF808, ZNF81, ZNF816, ZNF827, ZNF83, ZNF836, ZNF84, ZNF841, ZNF844, ZNF845, ZNF846, ZNF85, ZNF879, ZNF883, ZNF891, ZNF91, ZNF92, ZSCAN12, ZSCAN25, ZSCAN26, ZSCAN29, ZSCAN30, ZSCAN9

Column: jjac033_suppl_supplementary_table_s9.xlsx-CD_vs_NonIBD_-_D-gene
Caption: Click here for additional data file
Genes (585): ADNP2, AEBP2, ARID1B, ARID3A, ARID5A, ARID5B, ATF3, ATF6, ATOH8, BACH1, BACH2, BATF, BATF2, BBX, BCL11A, BCL11B, BCL3, BCL6, BCL6B, BHLHA15, BNC2, CASZ1, CEBPA, CEBPB, CEBPD, CLOCK, CREB3L2, CREB3L4, CREB5, CREBL2, CREBZF, CREM, CSRNP1, CSRNP2, CTCF, CUX1, DBP, DDIT3, DNAJC2, DNMT1, DNMT3A, E2F2, E2F3, E2F5, E2F6, E4F1, EBF1, EBF4, EGR2, ELF3, ELK4, EMX1, EOMES, ERG, ESR2, ETS1, ETS2, ETV3, ETV4, ETV6, FOS, FOSL2, FOXC1, FOXD2, FOXJ2, FOXJ3, FOXK1, FOXK2, FOXN2, FOXN3, FOXO1, FOXP1, FOXP3, FOXP4, FOXQ1, GATA3, GATA6, GATAD1, GLI1, GLI3, GLIS2, HBP1, HEY2, HHEX, HIC1, HIC2, HIF1A, HIVEP2, HIVEP3, HLF, HLX, HMBOX1, HMG20A, HMGXB3, HOXA2, HOXA9, HOXB2, HOXB3, HOXB4, HOXC4, HSF2, HSF5, ID2, ID3, IKZF1, IKZF2, IKZF3, IKZF4, IRF2, IRF3, IRF4, IRF6, JARID2, JDP2, JUN, JUNB, JUND, KAT6B, KAT7, KAT8, KLF11, KLF12, KLF6, KLF7, KLF8, KLF9, KMT2A, L3MBTL1, LEF1, LHX1, LHX4, LRRFIP2, LYAR, MAF, MAFF, MAFG, MAFK, MBD1, MEF2A, MEF2B, MEF2C, MEF2D, MEOX1, MGA, MIDEAS, MIER1, MLX, MLXIP, MLXIPL, MNT, MSC, MSX2, MTA1, MTA2, MTA3, MTF1, MXD1, MXD3, MYBL1, MYBL2, MYC, MYRF, MZF1, NCOR1, NEUROD2, NFATC1, NFATC2, NFATC3, NFATC4, NFE2, NFE2L3, NFIL3, NFKBIA, NFKBID, NFKBIE, NFX1, NONO, NR1D1, NR1D2, NR1I3, NR2C1, NR2E1, NR3C2, NR4A1, NR4A2, NR4A3, NR6A1, PATZ1, PAX5, PBRM1, PBX4, PHTF1, PHTF2, PKNOX1, POGZ, POU3F1, POU5F1, POU6F1, PPARA, PPARD, PPARG, PPP1R13L, PRDM1, PRDM15, PRDM4, PRDM5, PROX2, PURA, RARA, RARG, RBPJ, RC3H2, RELA, RFX2, RFX3, RFX5, RFX7, RFXAP, RORA, RORC, RREB1, RUNX1, RUNX2, RUNX3, RXRA, SALL2, SATB1, SCX, SFPQ, SHOX2, SMAD1, SMAD3, SMAD5, SMAD7, SMARCC1, SMARCC2, SOX12, SOX13, SOX5, SOX8, SP1, SP100, SP140, SP140L, SP2, SP4, SPDEF, SPI1, SPIB, SREBF2, SSRP1, STAT3, STAT4, STAT5B, TADA2A, TADA2B, TAF1, TBP, TBX21, TCF12, TCF25, TCF7, TEAD2, TEAD3, TEF, TET1, TFAP2E, TFAP4, TFE3, TFEB, TFEC, TGIF1, TGIF2, THAP1, THAP4, THAP5, THRA, THRB, TONSL, TOX, TOX2, TP53, TP63, TRERF1, TRPS1, TSC22D3, TSHZ1, TSHZ2, TSHZ3, TWIST2, UBP1, UBTF, VENTX, YY1, ZBED2, ZBED4, ZBTB1, ZBTB12, ZBTB14, ZBTB18, ZBTB2, ZBTB20, ZBTB21, ZBTB24, ZBTB25, ZBTB32, ZBTB34, ZBTB35, ZBTB38, ZBTB39, ZBTB4, ZBTB40, ZBTB43, ZBTB46, ZBTB47, ZBTB49, ZBTB5, ZBTB7B, ZC3H8, ZEB2, ZFP1, ZFP14, ZFP28, ZFP3, ZFP41, ZFP57, ZFP62, ZFP64, ZFP82, ZFP90, ZFP91, ZFPM1, ZHX2, ZHX3, ZIK1, ZKSCAN2, ZKSCAN3, ZKSCAN7, ZKSCAN8, ZNF10, ZNF101, ZNF121, ZNF132, ZNF134, ZNF135, ZNF136, ZNF141, ZNF142, ZNF146, ZNF148, ZNF154, ZNF16, ZNF169, ZNF17, ZNF19, ZNF195, ZNF2, ZNF200, ZNF202, ZNF211, ZNF212, ZNF213, ZNF215, ZNF222, ZNF225, ZNF227, ZNF230, ZNF234, ZNF235, ZNF236, ZNF239, ZNF248, ZNF250, ZNF251, ZNF253, ZNF254, ZNF256, ZNF26, ZNF260, ZNF263, ZNF264, ZNF266, ZNF267, ZNF274, ZNF275, ZNF280B, ZNF280C, ZNF281, ZNF282, ZNF283, ZNF284, ZNF285, ZNF286A, ZNF287, ZNF3, ZNF30, ZNF300, ZNF304, ZNF317, ZNF319, ZNF320, ZNF324, ZNF324B, ZNF329, ZNF331, ZNF333, ZNF335, ZNF337, ZNF33A, ZNF33B, ZNF34, ZNF343, ZNF345, ZNF350, ZNF354A, ZNF354B, ZNF354C, ZNF366, ZNF37A, ZNF382, ZNF383, ZNF384, ZNF391, ZNF394, ZNF396, ZNF398, ZNF41, ZNF410, ZNF418, ZNF419, ZNF420, ZNF425, ZNF426, ZNF429, ZNF43, ZNF431, ZNF433, ZNF438, ZNF439, ZNF44, ZNF443, ZNF445, ZNF449, ZNF45, ZNF460, ZNF461, ZNF462, ZNF467, ZNF470, ZNF48, ZNF485, ZNF487, ZNF496, ZNF497, ZNF500, ZNF506, ZNF507, ZNF510, ZNF512B, ZNF514, ZNF516, ZNF517, ZNF519, ZNF525, ZNF526, ZNF527, ZNF528, ZNF529, ZNF530, ZNF532, ZNF540, ZNF541, ZNF544, ZNF546, ZNF548, ZNF549, ZNF550, ZNF551, ZNF552, ZNF554, ZNF559, ZNF562, ZNF566, ZNF567, ZNF568, ZNF57, ZNF570, ZNF571, ZNF572, ZNF575, ZNF577, ZNF578, ZNF583, ZNF584, ZNF585B, ZNF586, ZNF589, ZNF599, ZNF600, ZNF605, ZNF607, ZNF613, ZNF618, ZNF619, ZNF620, ZNF621, ZNF623, ZNF639, ZNF646, ZNF649, ZNF660, ZNF662, ZNF664, ZNF665, ZNF675, ZNF677, ZNF678, ZNF681, ZNF682, ZNF683, ZNF689, ZNF696, ZNF7, ZNF70, ZNF707, ZNF711, ZNF713, ZNF717, ZNF718, ZNF726, ZNF736, ZNF74, ZNF740, ZNF746, ZNF749, ZNF75A, ZNF75D, ZNF76, ZNF761, ZNF763, ZNF764, ZNF766, ZNF77, ZNF771, ZNF773, ZNF775, ZNF776, ZNF777, ZNF778, ZNF780A, ZNF785, ZNF786, ZNF787, ZNF789, ZNF790, ZNF791, ZNF792, ZNF793, ZNF799, ZNF8, ZNF800, ZNF808, ZNF827, ZNF83, ZNF84, ZNF841, ZNF853, ZNF875, ZNF880, ZNF883, ZNF891, ZNF91, ZNF93, ZSCAN12, ZSCAN2, ZSCAN20, ZSCAN21, ZSCAN22, ZSCAN25, ZSCAN26, ZSCAN29, ZSCAN31, ZSCAN9, ZXDA, ZXDB

Column: jjac033_suppl_supplementary_table_s9.xlsx-CD_vs_NonIBD_-_R-gene
Caption: Click here for additional data file
Genes (146): ADNP2, ARID1B, ATF2, ATOH8, BBX, CEBPA, CNOT4, CREB3L3, CREBZF, DMTF1, ETV1, FOSL1, FOXJ3, FOXN3, FOXP1, HMBOX1, HOXA5, HOXB3, HOXB6, IKZF1, IKZF5, KAT6B, MBD1, MIDEAS, MYBL1, MYBL2, NCOA3, NFIC, NPAS1, POGZ, PPARG, PRDM1, PROX2, RC3H2, SMAD6, SMAD7, SOX15, SP4, TAF1, TET1, TOX, TSC22D2, YBX2, ZBTB1, ZBTB11, ZBTB14, ZBTB20, ZBTB21, ZBTB35, ZBTB38, ZBTB43, ZBTB47, ZBTB49, ZEB1, ZFP14, ZFP30, ZFP62, ZKSCAN3, ZNF135, ZNF141, ZNF169, ZNF211, ZNF227, ZNF234, ZNF235, ZNF250, ZNF253, ZNF26, ZNF264, ZNF266, ZNF274, ZNF282, ZNF283, ZNF329, ZNF345, ZNF382, ZNF383, ZNF404, ZNF417, ZNF418, ZNF419, ZNF426, ZNF430, ZNF431, ZNF433, ZNF439, ZNF44, ZNF460, ZNF470, ZNF506, ZNF507, ZNF519, ZNF525, ZNF529, ZNF546, ZNF548, ZNF549, ZNF550, ZNF558, ZNF559, ZNF563, ZNF567, ZNF568, ZNF571, ZNF572, ZNF577, ZNF578, ZNF583, ZNF585A, ZNF585B, ZNF594, ZNF600, ZNF605, ZNF607, ZNF620, ZNF621, ZNF623, ZNF655, ZNF665, ZNF675, ZNF681, ZNF708, ZNF718, ZNF721, ZNF736, ZNF75D, ZNF766, ZNF780B, ZNF782, ZNF784, ZNF787, ZNF791, ZNF8, ZNF800, ZNF805, ZNF808, ZNF827, ZNF83, ZNF841, ZNF844, ZNF846, ZNF891, ZNF91, ZSCAN12, ZSCAN26, ZSCAN9

Column: jjac033_suppl_supplementary_table_s9.xlsx-UC_vs_NonIBD_-_D-gene
Caption: Click here for additional data file
Genes (737): ADNP2, AEBP2, AHRR, ARID1B, ARID3A, ARID4A, ARID5A, ARID5B, ARNT, ASCL2, ATF3, ATF4, ATF6, ATF6B, ATOH8, BACH1, BACH2, BATF, BATF2, BATF3, BBX, BCL11A, BCL11B, BCL3, BCL6, BCL6B, BHLHA15, BNC2, CASZ1, CDC5L, CEBPA, CEBPB, CEBPD, CLOCK, CREB3L1, CREB3L2, CREB3L4, CREB5, CREBL2, CREBZF, CREM, CSRNP2, CTCF, CUX1, CXXC1, DBP, DDIT3, DEAF1, DMAP1, DNAJC2, DNMT1, DNMT3A, DNMT3B, E2F1, E2F2, E2F3, E2F5, E2F6, E2F7, E2F8, E4F1, EBF1, EBF3, EBF4, EGR2, ELF2, ELF3, ELK1, ELK4, EMX1, EOMES, EPAS1, ERG, ESR1, ESR2, ETS1, ETS2, ETV3, ETV4, ETV6, FOS, FOSB, FOSL2, FOXC1, FOXD2, FOXJ1, FOXJ2, FOXJ3, FOXK1, FOXK2, FOXM1, FOXN2, FOXN3, FOXO1, FOXO3, FOXO6, FOXP1, FOXP3, FOXP4, FOXQ1, GATA2, GATA3, GATA6, GATAD1, GATAD2A, GATAD2B, GLI3, GLI4, GLIS2, GMEB1, HBP1, HDX, HES4, HES6, HEY2, HHEX, HIC1, HIC2, HIF1A, HINFP, HIVEP2, HIVEP3, HLF, HLX, HMBOX1, HMG20A, HMG20B, HMGA1, HMGXB3, HOPX, HOXA2, HOXA9, HOXB2, HOXB3, HOXB4, HOXC4, HSF1, HSF2, HSF4, HSF5, ID2, ID3, IKZF1, IKZF2, IKZF3, IKZF4, IKZF5, IRF2, IRF3, IRF4, IRF6, IRF8, JARID2, JDP2, JUN, JUNB, JUND, KAT5, KAT6B, KAT7, KAT8, KDM5C, KLF1, KLF11, KLF12, KLF5, KLF6, KLF7, KLF8, KLF9, KMT2A, L3MBTL1, LEF1, LHX1, LHX4, LRRFIP2, LYAR, MAF, MAFF, MAFG, MAFK, MAZ, MBD1, MEF2A, MEF2C, MEF2D, MEIS1, MEOX1, MGA, MIDEAS, MIER1, MIER2, MITF, MLX, MLXIP, MNT, MNX1, MSC, MSX2, MTA1, MTA2, MTA3, MTF1, MXD1, MXD3, MXD4, MYB, MYBL1, MYBL2, MYC, MYCN, MYNN, MYRF, MZF1, NCOR1, NCOR2, NEUROD2, NFATC1, NFATC2, NFATC3, NFATC4, NFE2, NFE2L1, NFE2L3, NFIA, NFIL3, NFKB2, NFKBIA, NFKBIB, NFKBID, NFKBIE, NFKBIZ, NFX1, NKX3-1, NKX6-2, NONO, NR1D1, NR1D2, NR1I2, NR1I3, NR2C1, NR2E1, NR3C2, NR4A1, NR4A2, NR4A3, NR5A1, NR6A1, ONECUT2, PATZ1, PAX5, PAX6, PBRM1, PBX1, PBX4, PEG3, PHF5A, PHTF1, PHTF2, PKNOX1, PLAGL2, POGZ, POU2F1, POU2F2, POU3F1, POU6F1, PPARA, PPARD, PPARG, PPP1R13L, PRDM1, PRDM15, PRDM4, PRDM5, PROX2, PURA, RARG, RBPJ, RC3H2, RELA, RFX2, RFX3, RFX4, RFX5, RFX7, RFX8, RFXAP, RLF, RORA, RORC, RREB1, RUNX1, RUNX2, RUNX3, RXRB, SALL2, SATB1, SCRT1, SCX, SFPQ, SHOX2, SMAD1, SMAD3, SMAD5, SMAD7, SMARCC1, SMARCC2, SNAPC4, SOX12, SOX13, SOX15, SOX18, SOX5, SOX6, SOX8, SP1, SP100, SP140, SP140L, SP2, SP3, SP4, SPDEF, SPI1, SPIB, SREBF1, SREBF2, SRF, SSRP1, ST18, STAT2, STAT3, STAT4, STAT5B, TADA2A, TADA2B, TAF1, TAL1, TBP, TBX19, TBX21, TCF12, TCF25, TCF7, TEAD2, TEAD3, TEF, TET1, TFAP2E, TFAP4, TFCP2, TFCP2L1, TFDP1, TFE3, TFEC, TGIF1, TGIF2, THAP1, THAP11, THAP2, THAP4, THAP5, THAP7, THRA, THRB, TONSL, TOX, TOX2, TP53, TP63, TP73, TRERF1, TRPS1, TSC22D3, TSHZ1, TSHZ2, TSHZ3, TWIST1, TWIST2, UBP1, UBTF, WIZ, YBX2, YY1, ZBED2, ZBED3, ZBED4, ZBED5, ZBTB1, ZBTB12, ZBTB14, ZBTB17, ZBTB18, ZBTB2, ZBTB20, ZBTB21, ZBTB24, ZBTB25, ZBTB32, ZBTB34, ZBTB35, ZBTB38, ZBTB39, ZBTB4, ZBTB40, ZBTB42, ZBTB43, ZBTB46, ZBTB47, ZBTB49, ZBTB5, ZBTB7A, ZBTB7B, ZBTB7C, ZC3H8, ZEB1, ZEB2, ZFHX4, ZFP1, ZFP14, ZFP28, ZFP3, ZFP41, ZFP57, ZFP62, ZFP64, ZFP82, ZFP90, ZFP91, ZFPM1, ZHX2, ZHX3, ZIK1, ZKSCAN2, ZKSCAN3, ZKSCAN7, ZKSCAN8, ZNF10, ZNF100, ZNF101, ZNF121, ZNF132, ZNF134, ZNF135, ZNF136, ZNF141, ZNF142, ZNF143, ZNF146, ZNF148, ZNF154, ZNF16, ZNF169, ZNF17, ZNF174, ZNF184, ZNF189, ZNF19, ZNF195, ZNF2, ZNF200, ZNF202, ZNF211, ZNF212, ZNF213, ZNF215, ZNF217, ZNF222, ZNF225, ZNF227, ZNF23, ZNF230, ZNF232, ZNF233, ZNF234, ZNF235, ZNF236, ZNF239, ZNF248, ZNF250, ZNF251, ZNF253, ZNF254, ZNF256, ZNF26, ZNF260, ZNF263, ZNF264, ZNF266, ZNF267, ZNF274, ZNF275, ZNF276, ZNF280B, ZNF280C, ZNF281, ZNF282, ZNF283, ZNF284, ZNF285, ZNF286A, ZNF287, ZNF292, ZNF3, ZNF30, ZNF300, ZNF304, ZNF311, ZNF317, ZNF319, ZNF320, ZNF324, ZNF324B, ZNF329, ZNF331, ZNF333, ZNF335, ZNF337, ZNF33A, ZNF33B, ZNF34, ZNF343, ZNF345, ZNF350, ZNF354A, ZNF354B, ZNF354C, ZNF358, ZNF362, ZNF366, ZNF37A, ZNF382, ZNF383, ZNF384, ZNF391, ZNF394, ZNF396, ZNF398, ZNF41, ZNF410, ZNF414, ZNF416, ZNF418, ZNF419, ZNF420, ZNF425, ZNF426, ZNF429, ZNF43, ZNF431, ZNF433, ZNF438, ZNF439, ZNF44, ZNF443, ZNF445, ZNF446, ZNF449, ZNF45, ZNF460, ZNF461, ZNF462, ZNF467, ZNF469, ZNF470, ZNF48, ZNF485, ZNF487, ZNF496, ZNF497, ZNF500, ZNF502, ZNF506, ZNF507, ZNF510, ZNF511, ZNF512, ZNF512B, ZNF514, ZNF516, ZNF517, ZNF518A, ZNF519, ZNF524, ZNF525, ZNF526, ZNF527, ZNF528, ZNF529, ZNF530, ZNF532, ZNF540, ZNF541, ZNF544, ZNF546, ZNF547, ZNF548, ZNF549, ZNF550, ZNF551, ZNF552, ZNF554, ZNF555, ZNF559, ZNF562, ZNF565, ZNF566, ZNF567, ZNF568, ZNF569, ZNF57, ZNF570, ZNF571, ZNF572, ZNF574, ZNF575, ZNF576, ZNF577, ZNF578, ZNF579, ZNF582, ZNF583, ZNF584, ZNF585B, ZNF586, ZNF589, ZNF599, ZNF600, ZNF605, ZNF607, ZNF613, ZNF618, ZNF619, ZNF620, ZNF621, ZNF623, ZNF626, ZNF628, ZNF639, ZNF646, ZNF649, ZNF654, ZNF658, ZNF660, ZNF662, ZNF664, ZNF665, ZNF667, ZNF668, ZNF670, ZNF671, ZNF675, ZNF677, ZNF678, ZNF681, ZNF682, ZNF683, ZNF689, ZNF692, ZNF696, ZNF699, ZNF7, ZNF70, ZNF700, ZNF701, ZNF707, ZNF71, ZNF711, ZNF713, ZNF717, ZNF718, ZNF726, ZNF736, ZNF74, ZNF740, ZNF746, ZNF749, ZNF75A, ZNF75D, ZNF76, ZNF761, ZNF763, ZNF764, ZNF766, ZNF768, ZNF77, ZNF771, ZNF773, ZNF775, ZNF776, ZNF777, ZNF778, ZNF780A, ZNF784, ZNF785, ZNF786, ZNF787, ZNF789, ZNF79, ZNF790, ZNF791, ZNF792, ZNF793, ZNF799, ZNF8, ZNF800, ZNF805, ZNF808, ZNF814, ZNF827, ZNF83, ZNF837, ZNF84, ZNF841, ZNF853, ZNF860, ZNF875, ZNF880, ZNF883, ZNF891, ZNF90, ZNF91, ZNF93, ZSCAN12, ZSCAN2, ZSCAN20, ZSCAN21, ZSCAN22, ZSCAN25, ZSCAN26, ZSCAN29, ZSCAN30, ZSCAN31, ZSCAN5A, ZSCAN9, ZXDA, ZXDB

Column: jjac033_suppl_supplementary_table_s9.xlsx-UC_vs_NonIBD_-_R-gene
Caption: Click here for additional data file
Genes (377): ADNP, ADNP2, AEBP2, ARID1B, ARID2, ARID4A, ARID4B, ARID5A, ARID5B, ATF2, ATOH8, ATRX, BATF, BBX, BCL3, BHLHA15, BHLHE41, CDC5L, CEBPA, CLOCK, CNOT4, CREB3L3, CREBZF, CSRNP1, CSRNP2, CUX1, DMTF1, ELF1, ELK3, ELK4, ERG, ESR1, ESRRA, ETS1, ETV3, FOSL1, FOXJ3, FOXM1, FOXN3, FOXO1, FOXP1, GABPA, GATAD1, HIVEP2, HMBOX1, HMG20A, HMGXB4, HOXA5, HOXB6, HSF2, ID2, IKZF1, IKZF5, INSM1, KAT6B, KDM5A, KLF16, KLF3, MBD1, MESP1, MGA, MIDEAS, MIER3, MXD3, MYBL2, MYNN, MYT1, NCOA3, NCOR1, NFIC, NFKBIL1, NPAS1, NR1H2, NR2C1, NR2C2, NR2F6, NR3C1, PAX6, PBRM1, PBX3, PHTF2, PLAG1, POGZ, PPARG, PRDM1, PRDM2, PRDM4, PURA, PURB, RBAK, RC3H2, RCOR3, REL, RELB, REST, RFX7, RFXANK, RFXAP, RORA, SATB1, SIX5, SMAD2, SMAD4, SMAD5, SMAD7, SMARCA5, SMARCC1, SOX15, SP3, SP4, SPDEF, SRF, TAF1, TBPL1, TCF12, TCF4, TCF7L2, TEAD4, TET1, TFAM, THAP6, THAP8, TSC22D2, UBP1, USF2, VENTX, VEZF1, YBX2, YY1, YY2, ZBED1, ZBED5, ZBTB1, ZBTB11, ZBTB14, ZBTB2, ZBTB20, ZBTB21, ZBTB25, ZBTB26, ZBTB33, ZBTB35, ZBTB38, ZBTB39, ZBTB41, ZBTB43, ZBTB45, ZBTB47, ZBTB49, ZBTB6, ZBTB7B, ZC3H6, ZC3H8, ZEB1, ZFP14, ZFP3, ZFP30, ZFP62, ZFP69, ZFP69B, ZFP91, ZFX, ZGLP1, ZHX1, ZKSCAN1, ZKSCAN3, ZKSCAN4, ZKSCAN8, ZNF10, ZNF101, ZNF121, ZNF132, ZNF134, ZNF135, ZNF136, ZNF138, ZNF14, ZNF140, ZNF141, ZNF146, ZNF155, ZNF160, ZNF169, ZNF17, ZNF175, ZNF180, ZNF181, ZNF182, ZNF184, ZNF189, ZNF195, ZNF197, ZNF211, ZNF213, ZNF219, ZNF224, ZNF225, ZNF226, ZNF227, ZNF234, ZNF235, ZNF236, ZNF24, ZNF248, ZNF25, ZNF250, ZNF251, ZNF253, ZNF256, ZNF26, ZNF260, ZNF264, ZNF266, ZNF268, ZNF274, ZNF277, ZNF28, ZNF280C, ZNF280D, ZNF282, ZNF283, ZNF284, ZNF296, ZNF300, ZNF302, ZNF304, ZNF320, ZNF322, ZNF329, ZNF337, ZNF33B, ZNF345, ZNF354B, ZNF354C, ZNF37A, ZNF382, ZNF383, ZNF398, ZNF404, ZNF407, ZNF408, ZNF41, ZNF410, ZNF417, ZNF418, ZNF419, ZNF420, ZNF426, ZNF43, ZNF430, ZNF431, ZNF432, ZNF436, ZNF439, ZNF44, ZNF440, ZNF441, ZNF449, ZNF45, ZNF460, ZNF461, ZNF462, ZNF468, ZNF470, ZNF484, ZNF491, ZNF506, ZNF507, ZNF510, ZNF514, ZNF518A, ZNF518B, ZNF519, ZNF524, ZNF525, ZNF527, ZNF528, ZNF529, ZNF546, ZNF548, ZNF549, ZNF550, ZNF558, ZNF559, ZNF561, ZNF563, ZNF566, ZNF567, ZNF568, ZNF569, ZNF570, ZNF571, ZNF572, ZNF577, ZNF578, ZNF580, ZNF583, ZNF585A, ZNF585B, ZNF587, ZNF594, ZNF596, ZNF597, ZNF600, ZNF605, ZNF607, ZNF611, ZNF614, ZNF615, ZNF616, ZNF619, ZNF620, ZNF621, ZNF623, ZNF624, ZNF644, ZNF655, ZNF658, ZNF665, ZNF672, ZNF674, ZNF675, ZNF678, ZNF680, ZNF681, ZNF682, ZNF699, ZNF700, ZNF701, ZNF708, ZNF717, ZNF718, ZNF721, ZNF726, ZNF736, ZNF75A, ZNF75D, ZNF761, ZNF765, ZNF766, ZNF768, ZNF770, ZNF772, ZNF780B, ZNF782, ZNF784, ZNF787, ZNF789, ZNF790, ZNF791, ZNF8, ZNF800, ZNF805, ZNF808, ZNF81, ZNF816, ZNF83, ZNF836, ZNF84, ZNF841, ZNF844, ZNF845, ZNF846, ZNF85, ZNF879, ZNF891, ZNF91, ZNF92, ZSCAN12, ZSCAN20, ZSCAN25, ZSCAN26, ZSCAN29, ZSCAN30, ZSCAN32, ZSCAN9, ZXDA

Column: jjac033_suppl_supplementary_table_s9.xlsx-CD_vs_UC_-_D-gene
Caption: Click here for additional data file
Genes (14): DMRTC2, E2F7, E2F8, ESR2, ETV7, IRF9, NFKB2, PRDM5, ST18, STAT2, TFDP1, ZNF311, ZNF443, ZNF660
